Paper: PMC2945029
Gene lists read by software from the paper's tables and supplementary files (Rummagene). Names were converted to human gene symbols, whatever the organism studied; row order is not kept.

Column: ar3077.nxml--Unnamed_1
Caption: pathways of human particularcz chondrocytes, we compared five different conditions: cells before treatment (basal), IL-**1**  Human articular chondrocyte proteins modified by treatment with interleukin-1β (IL-1β) plus glucosamine and/or chondroitin sulfatePDIA1ANXA5GDIRGRP78CO6A1ACTBHSP7CGSTP1HSPB1PDIA3GELSGANABANXA1SEPT2ENOAEF1GTCPGDPYL2SODMPGAM1TPISANXA2AK1C2UGDHPGK1ATPAKPYMTAGL2PRDX1G3PALDOA
Genes (17): EEF1G HSPB1 GANAB ACTB UGDH ALDOA SPAG1 ANXA2 ANXA1 GSTP1 PRDX1 PGK1 PDIA3 PGAM1 P4HB ANXA5 HSPA5
